Paper: PMC4067464
Source: Rummagene, which extracts columns of genes from supplementary tables. Genes are given as human symbols even where the study used another organism, and not in the table's order.

Column: onc2013378x3.xls-Sheet1-Supplementary_Table_1_Top_1000_E2F4_Chip-Seq_targets_that_are_repressed_by_p53
Caption: Click here for additional data file
Genes (968): GUSB, FANCM, CENPK, TBC1D31, CCNF, DNMT1, FAM111B, MSH6, MYBL1, LRRC49, RPAIN, CCHCR1, IER3IP1, PDCD10, INCENP, KCTD9, STARD7, UTP4, CLN6, PCNT, ENOPH1, CCT7, EMSY, SMYD4, DERL1, VPS26B, LETM1, ZNF473, ZMYND19, TMEM203, CKAP2, CHKA, TEDC1, RANBP3, FMNL3, GTF3C5, SAPCD2, PDS5B, RASSF1, CENPU, TIFA, CYP2R1, H3C8, SPDL1, TEX30, TLN1, TRMT6, DDX20, DENND6A, H1-3, C5orf34, ETFDH, NUSAP1, TIMELESS, ISG20L2, C3orf38, MSH2, PKIA, SART1, LRRC51, EXOSC8, MCM4, SAFB2, CHTF18, NSUN6, RPL39L, FIP1L1, POLA1, FLVCR1, TERF1, BLOC1S1, ELAC1, CDC27, FIGNL1, TMED8, NUP133, NOP56, KDM6A, CCM2, PCGF6, MRGBP, CISD1, PIGW, ADAT2, SNRPD2, ANLN, FKBP5, METTL4, GPSM2, KAT8, PHIP, FANCI, NUP214, SMC1A, SFR1, UBE2S, FN3KRP, H2AC4, TROAP, C4orf33, RAD1, INSIG1, PLK1, HNRNPR, ABCB10, RECQL4, TIAL1, KIF2A, PSMF1, SRSF6, PXMP2, DEPDC5, TMEM106C, HLTF, RTKN2, GART, RCC2, TMEM258, SHCBP1, NUDT15, DIAPH3, ARID3B, CDC25C, CDR2, XPO4, TSEN2, HNRNPA1, MIF4GD, DNAJC11, ODF2, TRIP13, EXOSC3, VRK1, CCT5, SLC43A2, DHX9, RYK, RNASEH2B, MYBL2, KIF24, FAM76B, CHRAC1, RRM1, SUV39H2, HNRNPL, FAF1, ESCO2, ADPGK, LMNB1, POP7, ANKRD10, CDCA2, AFG2B, NUBP1, NOL8, POLE, CENPP, TADA1, PRC1, BRD8, ZNF789, TDP1, SLC7A1, NSD2, TCOF1, CMC2, SIRT1, CRKL, CIT, CSTF1, EZH2, PCNA, MDC1, POLA2, HACD3, NIF3L1, TDRD3, ING2, PIH1D1, CENPH, CEP57, TACC1, CEP55, ZGRF1, SRSF10, CDKN2C, CENPF, MCM2, NCAPG, HAUS3, POLR1E, PTBP1, MRM3, NDE1, ZC3H14, DNAJC9, FANCD2, GMNN, ORC3, PSMC3IP, CHERP, NEMP1, RRM2, MAP3K3, SMAD4, CFAP20, FANCA, PRKDC, NFYA, ZNF101, KIF18B, CEP20, VPS29, KDELR2, PIGK, MBOAT1, GPX4, SF3A2, MAP3K5, RAD18, CDC23, CENPE, TFDP1, GINS3, SART3, FLAD1, TCEA1, FERRY3, U2SURP, FBXO5, PEDS1, LIN9, SLC25A10, TASOR, BORA, DSCC1, LIN54, XTBD1, MEPCE, TXNDC16, AP4M1, NCAPH, H2AC16, PGAM5, SENP3, CALM2, RAD21, HNRNPA0, CCT6A, POLE4, TTI1, EPS8, PI4KA, H2AC17, PTP4A2, WRAP53, HMBS, TRMT13, WDR53, KIF14, H2BC17, MAEA, UQCRC1, NUP37, NUP85, TOE1, E2F7, NEDD1, NEIL3, BCL7B, LONP1, CMSS1, DTYMK, DDX10, CDC20, UBL7, C1orf174, RBM14, NCAPD2, FAM111A, CWC15, HLCS, TUBB4B, NUP153, HAUS2, RBM4B, FADS1, MED9, NPC1, PIMREG, TXNL4A, TIPIN, YWHAE, TBC1D15, EED, LBR, CDC25B, LSM11, CLASP2, TUBA1B, PARPBP, POLD2, LSM4, MRPL11, RAD23A, CNPY3, H2BC14, TMEM237, PPP2R3B, KIF18A, MAPDA, STAG1, MTHFD2, DCK, PBX3, CHEK1, SNRPA1, STMN1, NXT1, POLE2, NFATC2IP, MUTYH, PLAGL2, CCNJ, TRAF2, ATAD5, MND1, CENPI, PDXP, CDCA8, CLSPN, PPIL3, VPS13A, HSPE1, MAZ, SMC6, ERCC6L, GTSE1, EXOSC9, SGO1, LRRC58, RIF1, CHEK2, DDX24, DEPDC1, ALDH16A1, INIP, AGTPBP1, MCM5, NFE2L2, CASP2, TUBA1C, MAP3K20, SNRPD1, POC1A, HSPA14, ARHGAP11A, RANBP1, HNRNPA2B1, AATF, CEP85, IMPDH2, CKAP2L, SLC20A1, ESPL1, POFUT1, USP5, WEE1, XRCC3, TPM3, GAS2L3, CEP295, CCDC150, COQ2, GEN1, AUNIP, DEPDC1B, KATNBL1, KIFC1, ZNF519, NDC80, IPO11, EPC1, CDCA5, GINS1, CYP4V2, RHEBL1, UBE2T, PIGU, RFC3, FASN, ATP1B1, NAA16, RNASEH2C, RBL1, RPA2, CCDC34, CDCA3, MTFR2, CBX1, PAICS, HMGB1, DONSON, USP1, RABL6, NUF2, TSR3, LSM5, METTL15, PRELID3B, KIF20A, ASPM, CCNA2, DDIAS, C14orf93, DDX55, SPATS2, COPS8, SMC5, NAV2, GINS4, RTTN, SNRPA, TUBB, NANP, UBA2, MCMBP, NCAPG2, KIF5B, CHAMP1, NUP205, NEK2, H2BC13, HEXIM1, KIF2C, TMPO, CCNE1, MTFP1, PEX3, HELLS, CHD7, AP1S2, CNBP, H3C10, CCNB1, UNG, HMGN2, DBF4, DDX11, TAF5, BRCA2, MYO19, CEP135, MYH9, SMC3, TMEM116, C2orf69, FANCL, LMNB2, NUP107, PLEKHJ1, MTCH2, DERA, DHX15, UBE2G2, DUT, CENPW, RPA1, PCLAF, KPNA2, STIM1, LRRC45, NUP88, GATAD2A, LIG1, NCAPD3, AURKB, MASTL, GLRX5, NOM1, TENT4A, NDC1, THAP10, KIAA1143, PPP5C, ARHGAP11B, CDCA4, MAF1, HAUS8, TUBGCP5, H4C3, MYB, CSTF2T, ETAA1, SLC16A1, FOXM1, CHCHD2, MRPL57, SRSF3, H3C2, KCNK5, PALB2, EFCAB7, KLF10, PABIR2, ACD, ZNF200, TNPO1, ZNF689, AP3M2, TECR, ICMT, RFC2, ZWILCH, SP4, SACK1D, CISD2, RPS16, KIF4A, FANCE, IMMT, DARS2, MIS18A, SPC25, SON, MRPL15, AAAS, HIRIP3, MYC, METTL21A, DBF4B, SLBP, FAAP24, ITGB3BP, ACAD9, H2AC14, FANCG, EFNB2, CENPN, ORMDL1, EFCAB11, EME1, TK1, CCDC18, C4orf46, KIF11, TSEN54, ANAPC11, PASK, EXO1, RCBTB2, MED4, CCDC77, PPAT, ATR, VCPKMT, ARHGEF39, PTPDC1, HPF1, FADS2, HMGB2, DCAF1, NASP, UBALD2, BRIP1, MFSD11, PSMC3, SRSF1, TSN, PTTG1, MRPS34, RAD51, RAB8A, BRIX1, FOXRED2, H1-2, GPANK1, SIVA1, TRAIP, FEN1, CKAP5, BARD1, PPIL4, RPS13, TICRR, GTF3A, EEF1B2, AKAP11, LCMT2, DCAKD, COLGALT1, ANAPC15, IPO9, WRNIP1, FIRRM, IQGAP3, MCM8, H2AC15, AURKA, SHMT1, MRPL51, RAD51AP1, RHNO1, CHAF1A, AKAP8, RFC1, SUN2, CTCF, MMS22L, ACSL3, ERI2, LRRC40, RPP30, PATL1, HSCB, MAD2L1, SETD5, NABP2, PITHD1, LUC7L2, RRP1B, ALG8, PSMB9, LRRC14, CNTLN, SPINDOC, CEP152, RBM17, NAP1L4, ARF6, ALG5, POLD1, MNS1, SPICE1, RHEB, SLC3A2, CDT1, THOC6, HCFC1, SLC37A2, ELAC2, ZDHHC12, LARP7, DTL, PPID, PPWD1, ADSS2, NOP58, DCLRE1B, SPC24, ATF7IP, YLPM1, CDK19, RSRC1, TCERG1, NOLC1, RAD54L, CENPO, RUNX1, ATAD3A, PLK4, QPCTL, TIMM21, WNK1, DCLRE1C, SINHCAF, DGCR8, SPAG5, POU2F1, GINS2, PMS1, CEP76, FAM24B, H2AZ1, GEMIN4, ALYREF, TSEN15, CREBZF, DNA2, MRM2, NRGN, RAP2A, ARL6IP6, BAZ1B, ASF1B, VAPB, KDM4D, CDCA7, FOXRED1, RACGAP1, WDR90, PPME1, SRPRA, LRR1, RBBP6, ERI1, H2AX, OARD1, WDR6, UBAC2, TMEM39B, CEP44, CIP2A, CLCN7, C18orf54, RFC5, CDCA7L, CCDC138, CBX5, THEM6, MELK, MAP3K7, DCAF16, RFC4, POLD3, MRPL46, RAD54B, PPIG, ZWINT, RPUSD1, CPAP, MRPS11, BIRC5, AFMID, TM9SF1, NET1, CACYBP, ATAD2, CCDC14, TYMS, TRIR, MGME1, BSG, CHTF8, TUBG1, SAE1, MCM10, UBE3A, DDX39A, CDC6, TPGS2, CSE1L, CABIN1, PTAR1, CENPM, E2F3, STT3B, PDS5A, CDC7, SKA1, XRCC2, ZNF567, RPLP2, SGO2, DHX35, CNOT9, AIRIM, POLE3, SKA3, CENPL, CABLES2, HASPIN, RNASEH2A, LRRC8A, GSTCD, MIS12, WDR62, HSPD1, H2AC13, USP37, FAM216A, CENPA, STIL, NUP210, NR2C2, IRF3, KIF23, PTMA, CRY1, SMC2, WDR76, GMPPB, RMI1, ANP32B, SLC25A40, H2AC11, CEP78, LSM14B, ASH2L, NUMA1, PIGX, USP42, TOP2A, PNRC2, CKS2, PBK, FBXO48, MATCAP2, TTF2, TRIM33, BCL2L12, HROB, PPIH, METTL2A, METTL2B, TIMM13, PRPF40A, FANCC, BTAF1, C2CD3, MCM7, CDC25A, CASKIN2, XRCC1, TRIM59, BUB1, TOPBP1, ADAT1, SHARPIN, OIP5, SLC25A12, MTRFR, YEATS4, MSH5, NDUFS1, CBX3, HJURP, DOLPP1, TACC3, ZNF367, SCLT1, E2F1, PGD, KCTD6, RAD9A, DSN1, SMCHD1, LNPK, RCCD1, OBI1, INTS7, WDHD1, GK5, MTAP, XPO1, CDKN2AIP, RBSN, BLM, PM20D2, RIC8A, SNX5, RCN2, DEK, CEP89, ORC2, CHAF1B, CCNB2, FKBP3, H2BC15, NUP93, UBE2C, GLOD4, MKI67, UBAP2, GCLM, PDSS1, SRSF4, CDC45, ZNF180, FBXO45, SLF1, ORC6, RBBP8, CYP20A1, CEP72, H3C4, CHSY1, TMEM97, TCF19, SUMO2, SRSF7, AGPAT5, UMPS, NUP50, MIS18BP1, HAUS5, FBXO4, SHQ1, DMTF1, PAQR4, NUCLEOLIN, NUP155, TONSL, ORC1, TTK, ATAD3B, CDKN3, SRSF11, DPYSL2, STX10, DZIP3, HNRNPDL, SAAL1, TPX2, UHRF1, RBBP4, ZNF107, RAD51D, HMGXB4, HPS3, CDK5RAP1, CKS1B, SPCS3, YTHDF1, PRPF38A, KIF15, KMT5A, SASS6, BRD9, MYEF2, POLQ, MRPS25, SRSF2, RNF168, SMG9, NCAPH2, DAG1, BUB1B, PKMYT1, TPRKB, C9orf40, POLR3K, E2F8, SRRM2, GFER, CTDSPL2, ZNF644, XRCC5, LEMD3, UCHL5, SNRPB, RER1, MED30, PSMG2, CIAO1, MAT2A, KPNB1, FHOD1, ELAVL1, SFXN1, ERP29, KNL1, UBE3D, TUBGCP3, SMPD4, RFWD3, MCM3, TTLL4, FANCB, MTF2, TMEM170A, GGH, SUV39H1, MCM6, NUCKS1, MALT1, RNPS1, SAFB
